Paper: PMC7869517
Source: Rummagene, which extracts columns of genes from supplementary tables. Genes are given as human symbols even where the study used another organism, and not in the table's order.

Column: 13229_2021_Article_417.nxml--Mutation
Caption: and brain growth; RNA-processing; synapse density and dendritic arborization; electrophysiology; and calcium signaling (Fig. **3**)  Summary of published studies using iPSC-based models to study ASD (alphabetical order)15q13.316p11.222q11.2CACNA1CCDK5RAP2CHD8DYRK1AFMR1MECP2Multiple genesNLGN4NRXN1PTCHD1-ASSHANK2SHANK3UBE3AIdiopathicIdiopathic/PTEN
Genes (11): SHANK2 FMR1 CACNA1C CHD8 DYRK1A NLGN4X MECP2 NRXN1 SHANK3 CDK5RAP2 UBE3A
